Paper: PMC12826926
Gene lists read by software from the paper's tables and supplementary files (Rummagene). Names were converted to human gene symbols, whatever the organism studied; row order is not kept.

Column: JAH3-14-e041224-s001.pdf-0-Gene_ID
Genes (39): TIMP4 FGFBP1 ADAMTS2 NR2E1 POTEJ OLAH SLC9A4 ALOX15 EDNRB CLDN2 FAM240C HTRA1 B3GNT6 MCEMP1 MMP8 MDFI OR51B6 ZDHHC11B MRGPRX2 PRR35 KCNJ8 SOX11 NPIPB9 FXYD2 PCOLCE2 IL34 TMT1B ASTL HP TAL2 EPB41L4B TIPE3 PRSS33 SLC17A1 RBP4 OLFM4 KIF19 SIGLEC8 CCL2

Column: JAH3-14-e041224-s001.pdf-0-Gene
Genes (40): ALOX15 TIMP4 KCNJ8 CLDN2 EPB41L4B SLC17A1 CCL2 PRR35 OR51B6 MDFI RBP4 PRSS33 MRGPRX2 TAL2 POTEJ SLC9A4 HP SOX11 KIF19 TMT1B EDNRB ASB2 TIPE3 SIGLEC8 OLFM4 PCOLCE2 FGFBP1 NR2E1 ZDHHC11B IL34 B3GNT6 MCEMP1 FXYD2 ASTL MMP8 HTRA1 FAM240C ADAMTS2 OLAH NPIPB9

Column: JAH3-14-e041224-s001.pdf-2-Gene
Genes (35): ASB2 PCOLCE2 HP FXYD2 MDFI EDNRB FAM240C TIMP4 ALOX15 SLC17A1 SIGLEC8 TMT1B TAL2 SOX11 OLAH MMP8 MCEMP1 FGFBP1 CCL2 OLFM4 EPB41L4B NPIPB9 TIPE3 OR51B6 IL34 ADAMTS2 KIF19 ZDHHC11B PRR35 MRGPRX2 NR2E1 ASTL CLDN2 KCNJ8 HTRA1

Column: JAH3-14-e041224-s001.pdf-3-Gene
Genes (32): ZDHHC11B NPIPB9 OR51B6 FGFBP1 MMP8 ASB2 ASTL PCOLCE2 TMT1B ADAMTS2 TIMP4 FAM240C KIF19 TIPE3 IL34 MCEMP1 TAL2 HTRA1 EDNRB ALOX15 CCL2 FXYD2 SIGLEC8 OLAH PRR35 NR2E1 KCNJ8 OLFM4 MRGPRX2 CLDN2 SLC17A1 HP

Column: JAH3-14-e041224-s001.pdf-4-Gene
Genes (24): PRR35 NPIPB9 TIPE3 ADAMTS2 TIMP4 SIGLEC8 EDNRB CCL2 HP PCOLCE2 FAM240C KCNJ8 HTRA1 MCEMP1 ASTL KIF19 FXYD2 MMP8 OLAH OLFM4 TMT1B NR2E1 FGFBP1 ALOX15

Column: JAH3-14-e041224-s001.pdf-5-Gene; JAH3-14-e041224-s001.pdf-8-Gene; JAH3-14-e041224-s001.pdf-9-Unnamed_0; JAH3-14-e041224-s001.pdf-13-Model
Genes (19): CCL2 FXYD2 PRR35 TIPE3 FAM240C OLAH MCEMP1 FGFBP1 KCNJ8 NPIPB9 ADAMTS2 KIF19 TMT1B HP ASTL MMP8 SIGLEC8 ALOX15 EDNRB

Column: JAH3-14-e041224-s001.pdf-6-Unnamed_0
Genes (10): FXYD2 EDNRB TIPE3 PRR35 MMP8 ADAMTS2 OLAH MCEMP1 TMT1B HP

Column: JAH3-14-e041224-s001.pdf-7-Unnamed_0
Genes (9): ALOX15 SIGLEC8 KCNJ8 ASTL NPIPB9 KIF19 CCL2 FAM240C FGFBP1

Column: JAH3-14-e041224-s001.pdf-14-Covariates
Genes (5): SIGLEC8 HP OLAH MCEMP1 ADAMTS2
